Source: Rummagene, which extracts columns of genes from supplementary tables. Genes are given as human symbols even where the study used another organism, and not in the table's order.

Genes (32): STAT5B ZYX CD34 DNMT3A CRKL STAT3 SOX9 PPP3CA DNM2 CXCR2 TJP2 LPP LYN MMP3 MMP1 PALLD VASP PTEN KLHL41 COPS5 VIM S100A11 PPP3CB S100A4 MMP9 SRC PRKACA DNMT1 DNMT3B STAT5A PRKACG PPP3CC
Column: JCMM-24-2942.nxml--Analysis_based_on_GSE14671
Caption: phase and blast crisis, analysed by Yeung and colleagues, have demonstrated that the protein LASP**1**  Expression and correlation of LASP1 and LASP1 binding and interaction partners in imatinib responders vs non‐respondersGeneCorrelation with LASP1LASP1HIF1alphaSOX9SRCLYNPRKACAPRKACGPRKG1PPP3CAPPP3CBPPP3CCS100A4S100A11S100PMMP1MMP3MMP9COPS5SFNPTENCXCR2KLHL41DNM2LPPPALLDVASPVIMZO2ZYXCD34CXCR4CRKLSTAT3STAT5ASTAT5BDNMT1DNMT3ADNMT3B

Paper: PMC7077607
